Gene lists read by software from the paper's tables and supplementary files (Rummagene). Names were converted to human gene symbols, whatever the organism studied; row order is not kept.

Genes (5): CD34 CD44 KDR PECAM1 PTPRC
Column: v1.xml-Table_1-Marker

Paper: PMC4000239
